Paper: PMC12246429
Source: Rummagene, which extracts columns of genes from supplementary tables. Genes are given as human symbols even where the study used another organism, and not in the table's order.

Column: 41467_2025_61596_MOESM1_ESM.pdf-124-Unnamed_0
Genes (15): LMNB1, LATS2, TWIST1, SNAI1, ZEB1, CDH5, GAPDH, QKI, ALKBH5, EGFR, ZEB2, PECAM1, XPO1, SNAI2, AGO2
